Paper: PMC7576810 (part 1 of 2)
Gene lists read by software from the paper's tables and supplementary files (Rummagene). Names were converted to human gene symbols, whatever the organism studied; row order is not kept.

Column: 41419_2020_3099_MOESM9_ESM.xlsx-MS_analysis_EVI1-WT_vs_EVI1-S43-Unnamed_0; 41419_2020_3099_MOESM9_ESM.xlsx-Analysis_vs_Ivanochko_et_al-This_Study
Caption: pRSV-Rev were used as described. Primer sequences are provided in the Supplementary Material Table **2**  Supplementary Excel table 2 -Interactome
Genes (1228): A1BG, A2M, AACS, AARS1, AASDHPPT, AATF, ABCD4, ABCF1, ABI2, ACACB, ACAD9, ACAT1, ACAT2, ACLY, ACOT7, ACP1, ACTR1A, ACTR3, ADAM28, ADCY1, ADGB, ADGRV1, ADH5, ADI1, ADISSP, ADNP, ADPRS, ADRM1, ADSL, ADSS2, AFF1, AGK, AGPAT1, AHCY, AHDC1, AHI1, AHR, AHSG, AIFM1, AIMP1, AIP, AK1, AK2, AK9, AKR1A1, AKR1B1, AKR7A2, ALDH1L1, ALDH2, ALDH3A2, ALDH6A1, ALDH7A1, ALDH9A1, ALDOC, ALKBH5, ALOX12, ALPK2, ALS2, AMBP, AMDHD1, AMPD2, ANK2, ANKRD11, ANKRD6, ANP32A, ANP32B, ANP32E, ANXA1, ANXA11, ANXA2, ANXA5, ANXA7, AP1B1, AP1G1, AP2A2, APAF1, APBA3, APC, APEX1, API5, APMAP, APOA1, APOA2, APOA4, APOB, APOC3, APOE, APOH, APRT, ARF3, ARF6, ARHGAP9, ARHGDIA, ARHGEF17, ARID1B, ARL1, ARL2, ARMC3, ARMCX2, ARPC2, ARPC3, ARPC4-TTLL3, ARSA, ASPDH, ASRGL1, ATG16L2, ATIC, ATP10D, ATP1A1, ATP2A2, ATP2B2, ATP5F1B, ATP5F1C, ATP5PB, ATP5PD, ATP5PO, ATP6V1B2, ATP6V1E1, ATP8B1, ATP9B, ATXN10, ATXN1L, ATXN2L, ATXN7L2, B4GALNT2, BAP1, BCAP31, BCL11A, BID, BLVRA, BMPR2, BPIFB2, BPNT1, BRAF, BRAP, BRD9, BRI3BP, BRSK1, BRSK2, BSG, BTF3, BTNL2, BUB3, C4A, C4orf54, C8orf82, CAB39, CACNA1A, CACNG6, CACYBP, CAD, CALM1, CALR, CAMK4, CAMSAP1, CAMSAP3, CAMTA2, CAND1, CANX, CAP1, CAPNS1, CAPZA1, CAPZB, CARM1, CARS1, CASP3, CASP8, CBL, CBR1, CBR4, CBX1, CBX3, CCDC138, CCDC171, CCDC180, CCDC38, CCDC74B, CCT7, CD200, CD44, CDAN1, CDC37, CDC42, CDC42EP1, CDH2, CDIPT, CDK1, CDK3, CDK5RAP2, CDY1, CEL, CENPF, CEP295NL, CFAP69, CGGBP1, CHCHD3, CHEK1, CIAPIN1, CIP2A, CIRBP, CIT, CKMT1A, CLASP1, CLCN1, CLIC1, CLIC4, CLNS1A, CLTC, CLU, CMAS, CMPK1, CMTM1, CNBP, CNDP2, CNN3, CNTLN, COG6, COL4A4, COL7A1, COMMD10, COMMD3, COPE, COPS2, COPS3, COPS4, COPS5, COPS6, COPS7A, COPS7B, COPS8, COPZ1, COQ10A, COQ8B, CORO1B, CORO1C, COX4I1, CP, CPNE1, CPNE3, CPSF6, CPSF7, CPVL, CREBRF, CRKL, CROT, CS, CSDE1, CSF1R, CSK, CSNK2A1, CSNK2A2, CSNK2B, CSRP2, CSTB, CSTF1, CSTF2, CTBP2, CTRB1, CTSV, CTTN, CUTA, CUX1, CXCL8, CYB5R3, CYC1, CYLC1, CYLD, CYRIB, CYSLTR1, DAAM2, DAP3, DARS1, DAZAP1, DCAF12, DCAF5, DCAF7, DCHS2, DCTD, DCTN2, DCTN3, DCTPP1, DCX, DCXR, DDAH1, DDHD1, DDOST, DDX1, DDX17, DDX19A, DDX23, DDX39B, DDX46, DDX56, DDX6, DEK, DENND2B, DENND4A, DENND5A, DENR, DEPDC1, DGCR8, DHRS7C, DIABLO, DIMT1, DLD, DLST, DLX6, DMXL2, DNAH10, DNAH17, DNAJA2, DNAJA3, DNAJB8, DNAJC7, DNAJC8, DNAJC9, DNHD1, DNM2, DNMT3A, DNPEP, DNPH1, DOC2A, DOCK11, DOK1, DPH1, DPM1, DPP7, DPY19L4, DRAP1, DRC9, DRG1, DSG4, DST, DSTN, DTYMK, DUOXA1, DUS2, DUSP12, DUSP3, DUT, ECH1, ECHS1, ECI1, EDARADD, EDRF1, EEF1D, EEF1E1, EEF1G, EFCAB5, EFEMP1, EGF, EHMT1, EIF2B3, EIF2D, EIF2S1, EIF2S2, EIF2S3, EIF3A, EIF3B, EIF3CL, EIF3D, EIF3E, EIF3F, EIF3G, EIF3H, EIF3I, EIF3J, EIF3K, EIF3M, EIF4B, EIF4E, EIF4G1, EIF4H, EIF5, EIF5A, EIF6, ELAVL1, ELFN2, EMC8, EMD, ENOSF1, EPM2AIP1, EPRS1, ERC2, ERH, ERICH3, ERMN, ERP29, ERP44, ESD, ETF1, ETFA, ETFB, EVX2, EWSR1, EXOC7, EXOG, EXOSC2, EXOSC3, EXOSC4, EXOSC6, EXOSC8, F7, FAF2, FAM111A, FAM120B, FAM171A2, FAM47A, FANCB, FASN, FBL, FBLL1, FBLN1, FBXO22, FCGBP, FDFT1, FDPS, FEN1, FGA, FGB, FGG, FH, FHL1, FKBP3, FKBP4, FKBP5, FLAD1, FOXP2, FSCN1, FTO, GALK1, GANAB, GAR1, GATD3, GBA2, GC, GDI2, GGCT, GLO1, GLOD4, GLRX3, GLUD1, GLUL, GMDS, GNA13, GNAS, GNB3, GNGT2, GNL1, GNPDA1, GNPNAT1, GNRH2, GOT1, GOT2, GPHN, GPS1, GPX4, GRB2, GRPEL1, GRWD1, GSN, GSPT1, GSPT2, GSS, GSTK1, GSTM3, GSTO1, GSTP1, GTPBP2, GUCY2D, H1-10, H1-4, H2AC20, H2BC15, H3-3B, HACD3, HACE1, HACL1, HADH, HADHB, HAGH, HARBI1, HARS1, HAX1, HBA2, HBB, HDAC2, HDDC2, HDDC3, HDGF, HDLBP, HGH1, HINT1, HK1, HMGA2, HMGB1, HMGB2, HMGB3, HMGN1, HMGN5, HNRNPA0, HNRNPA1, HNRNPAB, HNRNPC, HNRNPH3, HNRNPM, HNRNPUL2, HOOK2, HP, HPX, HRG, HSD17B12, HSD17B4, HSP90AA1, HSPA1B, HSPE1, HTATSF1, IARS1, IDH3A, IDH3B, IDI1, IGFN1, IGSF23, IKZF2, ILF2, ILF3, IMPDH2, IQGAP1, IRAG2, IRF5, IRS1, ISG20L2, ISYNA1, ITGB1BP1, ITIH1, ITIH2, ITIH4, ITSN1, IVD, JAKMIP3, JPT2, KAT5, KCNH3, KCNQ5, KCTD12, KDM1A, KHSRP, KIAA1217, KIF18B, KIF3C, KLHDC3, KLHL1, KLHL3, KLK12, KNG1, KPNA2, KPNB1, KRT82, KRT9, KRTAP13-2, LAMB3, LAMP2, LANCL1, LANCL2, LAP3, LBR, LDAH, LDHB, LEPROTL1, LHX2, LIG3, LIMCH1, LIN7C, LLGL1, LMAN1, LNX2, LOC102724594, LONP1, LOXHD1, LRPAP1, LRPPRC, LRRC59, LRRK2, LRTM3, LSM12, LTA4H, LUC7L2, LYPLAL1, MACF1, MACROH2A1, MAFK, MAGEA11, MALRD1, MANF, MAP4, MAPK1, MAPRE1, MARF1, MAST2, MAT2B, MATR3, MCCC2, MCF2L, MCM2, MCM7, MCTS1, MDH1, MDH2, MECOM, MED12L, MED6, MIB2, MKLN1, MMAB, MMS22L, MOB1A, MOB1B, MOB2, MPPED1, MRNIP, MROH8, MRPL2, MRPL46, MRPL58, MRPS10, MRPS22, MRPS23, MRPS26, MRPS27, MRPS31, MRPS35, MRPS7, MRTO4, MSH2, MT-ATP6, MT-CYB, MTCH2, MTHFD2, MTHFS, MTPN, MTTP, MUC20, MXD1, MYBPC1, MYCBPAP, MYH10, MYL12A, MYL6B, MYLK3, MZT2B, NAA10, NAA15, NAA50, NAA60, NACA, NAE1, NANS, NAP1L1, NAP1L4, NASP, NAXE, NBEA, NBEAL1, NCOA7, NCOR1, NCOR2, NDUFA10, NDUFA8, NDUFAF8, NDUFB10, NDUFS3, NDUFS7, NDUFS8, NDUFV1, NEB, NHERF1, NIPSNAP1, NIPSNAP2, NIT1, NKX2-1, NLE1, NMBR, NME1, NOC4L, NOLC1, NPC1L1, NPM1, NPM2, NPM3, NR1H4, NRBF2, NSMF, NSUN5, NTPCR, NUDC, NUDT15, NUDT16L1, NUDT5, NUFIP1, NUP160, NUP85, OAS1, OAT, OBSCN, OLA1, OR10G7, OR2T2, OR52B6, ORM2, OSBPL1A, OSBPL6, OSGEP, OTUB1, OTUD7A, PA2G4, PABPN1, PAFAH1B2, PAFAH1B3, PAICS, PAPPA, PAPSS2, PARK7, PAWR, PAX7, PAXX, PCBD1, PCBP1, PCCA, PCCB, PCDH15, PCDHGB3, PCMT1, PCNA, PCNP, PDAP1, PDCD6, PDCD6IP, PDHB, PDIA3, PDLIM1, PDLIM5, PDS5A, PDXK, PEBP1, PELP1, PEPD, PFAS, PFDN2, PFKFB3, PFN2, PGAM1, PGAM5, PGD, PGLS, PGM3, PGRMC1, PGRMC2, PHB1, PHB2, PHF20L1, PHGDH, PHOX2A, PIK3AP1, PIK3C3, PIN1, PIN4, PITHD1, PITPNA, PITPNB, PLAG1, PLBD1, PLCL2, PLEKHA1, PLEKHA6, PLOD3, PLPBP, PLS3, PLXDC1, PM20D2, PMPCA, PMPCB, PMVK, PNP, PNPO, POLDIP3, POLR2E, POLR2H, PPA1, PPIE, PPIF, PPIH, PPP1CA, PPP1CB, PPP1R3G, PPP2CB, PPP2R2A, PPP5C, PRAF2, PRDM11, PRDX1, PRIM1, PRIM2, PRKACA, PRKAG1, PRKAR2A, PRKCB, PRKDC, PRMT1, PRMT3, PRPF19, PRPF31, PRPH, PRPS1, PRPS1L1, PRPSAP2, PRR15, PRRX1, PRSS2, PRSS3, PSAT1, PSMA1, PSMA2, PSMA3, PSMA4, PSMA5, PSMA6, PSMA7, PSMB2, PSMB3, PSMB4, PSMB5, PSMB6, PSMB7, PSMB9, PSMC2, PSMC3, PSMC4, PSMC5, PSMC6, PSMD1, PSMD10, PSMD11, PSMD12, PSMD13, PSMD14, PSMD2, PSMD4, PSMD6, PSMD7, PSMD8, PSMD9, PSME1, PSME2, PSME3, PSMF1, PSMG1, PSMG2, PSPH, PTBP1, PTF1A, PTK6, PTPA, PTPMT1, PTPN11, PTPN5, PTPN9, PUF60, PWWP3B, PXDN, PYCR1, PYCR3, PYGB, PYGL, PYHIN1, RAB11A, RAB11B, RAB18, RAB1B, RAB21, RAB2B, RAB5C, RAB7A, RAB9B, RACK1, RAD18, RAD21, RAD23B, RALA, RALGAPA2, RALY, RAN, RANBP1, RAP1A, RASAL1, RASSF8, RBBP4, RBM15, RBM17, RBM25, RBM45, RBM8A, RBMX, RCC1, RCN2, RDH11, RECQL, RECQL4, REN, REV1, RFC2, RFC3, RFC4, RFC5, RHOA, RNF181, RNF2, RNH1, RNPS1, RO60, ROCK1, RPL11, RPL13A, RPL18, RPL22, RPL24, RPL27, RPL27A, RPL4, RPL7, RPL7L1, RPL8, RPLP0, RPN2, RPP30, RPRD1B, RPS10, RPS11, RPS13, RPS18, RPS2, RPS24, RPS3, RPS3A, RPS4X, RPS5, RPS6, RPS7, RPS8, RPSA, RRM1, RSF1, RSL1D1, RSU1, RTCA, RTCB, RTN3, RTN4, RTRAF, RUNDC3A, RUVBL1, RUVBL2, RYR3, SAE1, SAMD9, SAMM50, SAR1A, SARNP, SBDS, SCAP, SCARF2, SCLY, SCN9A, SDHB, SEC14L4, SEC14L6, SEC24B, SEC61A2, SEPTIN4, SEPTIN7, SERBP1, SERPINA1, SERPINA3, SERPINA9, SERPINB6, SERPINC1, SERPING1, SERPINH1, SET, SF3B4, SFXN1, SGTA, SHMT2, SHROOM3, SIGMAR1, SIK2, SKIC8, SKP1, SLAIN2, SLC12A5, SLC13A1, SLC14A2, SLC16A1, SLC22A9, SLC25A1, SLC25A11, SLC25A12, SLC25A23, SLC25A24, SLC25A3, SLC27A1, SLC39A11, SLC39A6, SLC3A2, SLC49A3, SLC4A1AP, SLC4A2, SLC4A7, SLK, SLX9, SMC1A, SMC2, SMC3, SMC4, SMG5, SMNDC1, SMS, SNRPA, SNRPA1, SNRPB2, SNRPN, SNTB2, SNX3, SNX5, SNX6, SNX7, SOCS6, SORBS2, SP110, SPANXB1, SPATA13, SPATA31H1, SPATA33, SPATA7, SPIN1, SPINK8, SRCAP, SRI, SRM, SRP54, SRPRB, SRRM3, SRRT, SRSF1, SRSF2, SRSF3, SRSF4, SRSF9, SSB, SSBP1, SSH1, SSR1, SSX4, ST13, STING1, STIP1, STK26, STOML1, STOML2, STRAP, STUB1, SUGT1, SULT1A2, SUPT16H, SURF2, SV2B, SYF2, SYNCRIP, SYNE1, SYNE2, SYNGR2, SYNGR3, SYTL2, TAB1, TACO1, TAGLN2, TALDO1, TAOK3, TARS3, TBCB, TBCE, TBR1, TCFL5, TECR, TET2, TF, TFAM, TFG, THADA, THAP11, THAP5, THEM6, THRB, THYN1, TIGAR, TIMM50, TIPRL, TJP2, TK1, TKT, TLDC2, TLN1, TLN2, TMA16, TMA7, TMED10, TMED2, TMEM106C, TMEM109, TMEM131, TMEM33, TMEM62, TMPO, TMX1, TNFRSF19, TNFSF12, TNPO1, TOMM22, TOR1AIP1, TP53BP2, TPD52L2, TPI1, TPM3, TPT1, TPTE2, TRAPPC3, TRAPPC4, TRIP13, TRIR, TRNT1, TRPC4AP, TRRAP, TRUB1, TSKS, TSLIG3B, TSNAXIP1, TSPAN9, TTC17, TTC4, TTLL9, TTN, TTR, TUBA1B, TWF1, TXNDC5, TYK2, UBA1, UBAP2L, UBB, UBE2D3, UBE2K, UBE2L3, UBE2M, UBE2N, UBN2, UBR3, UBXN1, UCHL1, UCHL3, UCHL5, UFC1, UGGT1, UMPS, UPF1, UQCRC1, UQCRFS1, URB1, USP4, UTRN, VAPB, VASH2, VAT1, VBP1, VCL, VDAC1, VDAC2, VPS18, VPS25, VPS26A, VPS33A, VPS35L, VPS54, VTA1, VTN, VXN, WARS1, WDR35, WDR45, WWOX, XPO5, YBX1, YKT6, YWHAE, ZBTB1, ZC3H11B, ZC3H15, ZDHHC3, ZEB2, ZFAND4, ZMYM6, ZNF160, ZNF207, ZNF236, ZNF394, ZNF418, ZNF442, ZNF574, ZNF609, ZNF652, ZNF696, ZNF706, ZNF740, ZNF75D, ZNF816, ZNF879, ZNRF2, ZSCAN20, ZSWIM6, ZW10

Column: 41419_2020_3099_MOESM9_ESM.xlsx-Analysis_using_CRAPOME_platform-Data_analysed_using_crapome_platform_https_reprint-apms_org_q_reprint-home
Caption: pRSV-Rev were used as described. Primer sequences are provided in the Supplementary Material Table **2**  Supplementary Excel table 2 -Interactome
Genes (1225): A1BG, A2M, AACS, AARS1, AASDHPPT, AATF, ABCD4, ABCF1, ABI2, ACACB, ACAD9, ACAT1, ACAT2, ACLY, ACOT7, ACP1, ACTR1A, ACTR3, ADAM28, ADCY1, ADGB, ADGRV1, ADH5, ADI1, ADNP, ADPRS, ADRM1, ADSL, ADSS2, AFF1, AGK, AGPAT1, AHCY, AHDC1, AHI1, AHR, AHSG, AIFM1, AIMP1, AIP, AK1, AK2, AK9, AKAP7, AKR1A1, AKR1B1, AKR7A2, ALDH1L1, ALDH2, ALDH3A2, ALDH6A1, ALDH7A1, ALDH9A1, ALDOC, ALKBH5, ALOX12, ALPK2, ALS2, AMBP, AMDHD1, AMPD2, ANK2, ANKRD11, ANKRD6, ANP32A, ANP32B, ANP32E, ANXA1, ANXA11, ANXA2, ANXA5, ANXA7, AP1B1, AP1G1, AP2A2, APAF1, APBA3, APC, APEX1, API5, APMAP, APOA1, APOA2, APOA4, APOB, APOC3, APOE, APOH, APRT, ARF3, ARF6, ARHGAP9, ARHGDIA, ARHGEF17, ARID1B, ARL1, ARL2, ARMC3, ARMCX2, ARPC2, ARPC3, ARPC4-TTLL3, ARSA, ASPDH, ASRGL1, ATG16L2, ATIC, ATP10D, ATP1A1, ATP2A2, ATP2B2, ATP5F1B, ATP5F1C, ATP5PB, ATP5PD, ATP5PO, ATP6V1B2, ATP6V1E1, ATP8B1, ATP9B, ATXN10, ATXN1L, ATXN2L, ATXN7L2, B4GALNT2, BAP1, BCAP31, BCL11A, BID, BLVRA, BMPR2, BPIFB2, BPNT1, BRAF, BRAP, BRD9, BRI3BP, BRSK1, BRSK2, BSG, BTF3, BTNL2, BUB3, C4A, CAB39, CACNA1A, CACNG6, CACYBP, CAD, CALM1, CALR, CAMK4, CAMSAP1, CAMSAP3, CAMTA2, CAND1, CANX, CAP1, CAPNS1, CAPZA1, CAPZB, CARM1, CARS1, CASP3, CASP8, CBL, CBR1, CBR4, CBX1, CBX3, CCDC138, CCDC171, CCDC180, CCDC38, CCDC74B, CCT7, CD200, CD44, CDAN1, CDC37, CDC42, CDC42EP1, CDH2, CDIPT, CDK1, CDK3, CDK5RAP2, CDY1, CEL, CENPF, CEP295NL, CFAP69, CGGBP1, CHCHD3, CHEK1, CHTF8, CIAPIN1, CIP2A, CIRBP, CIT, CKMT1A, CLASP1, CLCN1, CLIC1, CLIC4, CLNS1A, CLTC, CLU, CMAS, CMPK1, CMTM1, CNBP, CNDP2, CNN3, CNTLN, COG6, COL4A4, COL7A1, COMMD10, COMMD3, COPE, COPS2, COPS3, COPS4, COPS5, COPS6, COPS7A, COPS7B, COPS8, COPZ1, COQ10A, COQ8B, CORO1B, CORO1C, COX4I1, CP, CPNE1, CPNE3, CPSF6, CPSF7, CPVL, CREBRF, CRKL, CROT, CS, CSDE1, CSF1R, CSK, CSNK2A1, CSNK2A2, CSNK2B, CSRP2, CSTB, CSTF1, CSTF2, CTBP2, CTRB1, CTSV, CTTN, CUTA, CUX1, CXCL8, CYB5R3, CYC1, CYLC1, CYLD, CYRIB, CYSLTR1, DAAM2, DAP3, DARS1, DAZAP1, DCAF12, DCAF5, DCAF7, DCHS2, DCTD, DCTN2, DCTN3, DCTPP1, DCX, DCXR, DDAH1, DDHD1, DDOST, DDX1, DDX17, DDX19A, DDX23, DDX39B, DDX46, DDX56, DDX6, DEK, DENND2B, DENND4A, DENND5A, DENR, DEPDC1, DGCR8, DHRS7C, DIABLO, DIMT1, DLD, DLST, DLX6, DMXL2, DNAH10, DNAH17, DNAJA2, DNAJA3, DNAJB8, DNAJC7, DNAJC8, DNAJC9, DNHD1, DNM2, DNMT3A, DNPEP, DNPH1, DOC2A, DOCK11, DOK1, DPH1, DPM1, DPP7, DPY19L4, DRAP1, DRC9, DRG1, DSG4, DST, DSTN, DTYMK, DUOXA1, DUS2, DUSP12, DUSP3, DUT, ECH1, ECHS1, ECI1, EDARADD, EDRF1, EEF1D, EEF1E1, EEF1G, EFCAB5, EFEMP1, EGF, EHMT1, EIF2B3, EIF2D, EIF2S1, EIF2S2, EIF2S3, EIF3A, EIF3B, EIF3CL, EIF3D, EIF3E, EIF3F, EIF3G, EIF3H, EIF3I, EIF3J, EIF3K, EIF3M, EIF4B, EIF4E, EIF4G1, EIF4H, EIF5, EIF5A, EIF6, ELAVL1, ELFN2, EMC8, EMD, ENOSF1, EPM2AIP1, EPRS1, ERC2, ERH, ERICH3, ERMN, ERP29, ERP44, ESD, ETF1, ETFA, ETFB, EVX2, EWSR1, EXOC7, EXOG, EXOSC2, EXOSC3, EXOSC4, EXOSC6, EXOSC8, F7, FAF2, FAM111A, FAM120B, FAM171A2, FAM47A, FANCB, FASN, FBL, FBLL1, FBLN1, FBXO22, FCGBP, FDFT1, FDPS, FEN1, FGA, FGB, FGG, FH, FHL1, FKBP3, FKBP4, FKBP5, FLAD1, FOXP2, FSCN1, FTO, GALK1, GANAB, GAR1, GATD3, GBA2, GC, GDI2, GGCT, GLO1, GLOD4, GLRX3, GLUD1, GLUL, GMDS, GNA13, GNAS, GNB3, GNGT2, GNL1, GNPDA1, GNPNAT1, GNRH2, GOT1, GOT2, GPHN, GPS1, GPX4, GRB2, GRPEL1, GRWD1, GSN, GSPT1, GSPT2, GSS, GSTK1, GSTM3, GSTO1, GSTP1, GTPBP2, GUCY2D, H1-10, H1-4, H2AC20, H2BC15, H3-3B, HACD3, HACE1, HACL1, HADH, HADHB, HAGH, HARBI1, HARS1, HAX1, HBA2, HBB, HDAC2, HDDC2, HDDC3, HDGF, HDLBP, HGH1, HINT1, HK1, HMGA2, HMGB1, HMGB2, HMGB3, HMGN1, HMGN5, HNRNPA0, HNRNPA1, HNRNPAB, HNRNPC, HNRNPH3, HNRNPM, HNRNPUL2, HOOK2, HP, HPX, HRG, HSD17B12, HSD17B4, HSP90AA1, HSPA1B, HSPE1, HTATSF1, IARS1, IDH3A, IDH3B, IDI1, IGFN1, IGSF23, IKZF2, ILF2, ILF3, IMPDH2, IQGAP1, IRAG2, IRF5, IRS1, ISG20L2, ISYNA1, ITGB1BP1, ITIH1, ITIH2, ITIH4, ITSN1, IVD, JAKMIP3, JPT2, KAT5, KCNH3, KCNQ5, KCTD12, KDM1A, KHSRP, KIAA1217, KIF18B, KIF3C, KLHDC3, KLHL1, KLHL3, KLK12, KNG1, KPNA2, KPNB1, KRT82, KRT9, KRTAP13-2, LAMB3, LAMP2, LANCL1, LANCL2, LAP3, LBR, LDAH, LDHB, LEPROTL1, LHX2, LIG3, LIMCH1, LIN7C, LLGL1, LMAN1, LNX2, LOC102724594, LONP1, LOXHD1, LRPAP1, LRPPRC, LRRC59, LRRK2, LRTM3, LSM12, LTA4H, LUC7L2, LYPLAL1, MACF1, MACROH2A1, MAFK, MAGEA11, MALRD1, MANF, MAP4, MAPK1, MAPRE1, MARF1, MAST2, MAT2B, MATR3, MCCC2, MCF2L, MCM2, MCM7, MCTS1, MDH1, MDH2, MECOM, MED12L, MED6, MIB2, MKLN1, MMAB, MMS22L, MOB1A, MOB1B, MOB2, MPPED1, MRNIP, MROH8, MRPL2, MRPL46, MRPL58, MRPS10, MRPS22, MRPS23, MRPS26, MRPS27, MRPS31, MRPS35, MRPS7, MRTO4, MSH2, MT-ATP6, MT-CYB, MTCH2, MTHFD2, MTHFS, MTPN, MTTP, MUC20, MXD1, MYBPC1, MYCBPAP, MYH10, MYL12A, MYL6B, MYLK3, MZT2B, NAA10, NAA15, NAA50, NAA60, NACA, NAE1, NANS, NAP1L1, NAP1L4, NASP, NAXE, NBEA, NBEAL1, NCOA7, NCOR1, NCOR2, NDUFA10, NDUFA8, NDUFAF8, NDUFB10, NDUFS3, NDUFS7, NDUFS8, NDUFV1, NEB, NHERF1, NIPSNAP1, NIPSNAP2, NIT1, NKX2-1, NLE1, NMBR, NME1, NOC4L, NOLC1, NPC1L1, NPM1, NPM2, NPM3, NR1H4, NRBF2, NSMF, NSUN5, NTPCR, NUDC, NUDT15, NUDT16L1, NUDT5, NUFIP1, NUP160, NUP85, OAS1, OAT, OBSCN, OLA1, OR10G7, OR2T2, OR52B6, ORM2, OSBPL1A, OSBPL6, OSGEP, OTUB1, OTUD7A, PA2G4, PABPN1, PAFAH1B2, PAFAH1B3, PAICS, PAPPA, PAPSS2, PARK7, PAWR, PAX7, PAXX, PCBD1, PCBP1, PCCA, PCCB, PCDH15, PCDHGB3, PCMT1, PCNA, PCNP, PDAP1, PDCD6, PDCD6IP, PDHB, PDIA3, PDLIM1, PDLIM5, PDS5A, PDXK, PEBP1, PELP1, PEPD, PFAS, PFDN2, PFKFB3, PFN2, PGAM1, PGAM5, PGD, PGLS, PGM3, PGRMC1, PGRMC2, PHB1, PHB2, PHF20L1, PHGDH, PHOX2A, PIK3AP1, PIK3C3, PIN1, PIN4, PITHD1, PITPNA, PITPNB, PLAG1, PLBD1, PLCL2, PLEKHA1, PLEKHA6, PLOD3, PLPBP, PLS3, PLXDC1, PM20D2, PMPCA, PMPCB, PMVK, PNP, PNPO, POLDIP3, POLR2E, POLR2H, PPA1, PPIE, PPIF, PPIH, PPP1CA, PPP1CB, PPP1R3G, PPP2CB, PPP2R2A, PPP5C, PRAF2, PRDM11, PRDX1, PRIM1, PRIM2, PRKACA, PRKAG1, PRKAR2A, PRKCB, PRKDC, PRMT1, PRMT3, PRPF19, PRPF31, PRPH, PRPS1, PRPS1L1, PRPSAP2, PRR15, PRRX1, PRSS2, PRSS3, PSAT1, PSMA1, PSMA2, PSMA3, PSMA4, PSMA5, PSMA6, PSMA7, PSMB2, PSMB3, PSMB4, PSMB5, PSMB6, PSMB7, PSMB9, PSMC2, PSMC3, PSMC4, PSMC5, PSMC6, PSMD1, PSMD10, PSMD11, PSMD12, PSMD13, PSMD14, PSMD2, PSMD4, PSMD6, PSMD7, PSMD8, PSMD9, PSME1, PSME2, PSME3, PSMF1, PSMG1, PSMG2, PSPH, PTBP1, PTF1A, PTK6, PTPA, PTPMT1, PTPN11, PTPN5, PTPN9, PUF60, PWWP3B, PXDN, PYCR1, PYCR3, PYGB, PYGL, PYHIN1, RAB11A, RAB11B, RAB18, RAB1B, RAB21, RAB2B, RAB5C, RAB7A, RAB9B, RACK1, RAD18, RAD21, RAD23B, RALA, RALGAPA2, RALY, RAN, RANBP1, RAP1A, RASAL1, RASSF8, RBBP4, RBM15, RBM17, RBM25, RBM45, RBM8A, RBMX, RCC1, RCN2, RDH11, RECQL, RECQL4, REN, REV1, RFC2, RFC3, RFC4, RFC5, RHOA, RNF181, RNF2, RNH1, RNPS1, RO60, ROCK1, RPL11, RPL13A, RPL18, RPL22, RPL24, RPL27, RPL27A, RPL4, RPL7, RPL7L1, RPL8, RPLP0, RPN2, RPP30, RPRD1B, RPS10, RPS11, RPS13, RPS18, RPS2, RPS24, RPS3, RPS3A, RPS4X, RPS5, RPS6, RPS7, RPS8, RPSA, RRM1, RSF1, RSL1D1, RSU1, RTCA, RTCB, RTN3, RTN4, RTRAF, RUNDC3A, RUVBL1, RUVBL2, RYR3, SAE1, SAMD9, SAMM50, SAR1A, SARNP, SBDS, SCAP, SCARF2, SCLY, SCN9A, SDHB, SEC14L4, SEC14L6, SEC24B, SEC61A2, SEPTIN7, SERBP1, SERPINA1, SERPINA3, SERPINA9, SERPINB6, SERPINC1, SERPING1, SERPINH1, SET, SF3B4, SFXN1, SGTA, SHMT2, SHROOM3, SIGMAR1, SIK2, SKIC8, SKP1, SLAIN2, SLC12A5, SLC13A1, SLC14A2, SLC16A1, SLC22A9, SLC25A1, SLC25A11, SLC25A12, SLC25A23, SLC25A24, SLC25A3, SLC27A1, SLC39A11, SLC39A6, SLC3A2, SLC49A3, SLC4A1AP, SLC4A2, SLC4A7, SLK, SLX9, SMC1A, SMC2, SMC3, SMC4, SMG5, SMNDC1, SMS, SNRPA, SNRPA1, SNRPB2, SNRPN, SNTB2, SNX3, SNX5, SNX6, SNX7, SOCS6, SORBS2, SP110, SPANXB1, SPATA13, SPATA33, SPATA7, SPIN1, SPINK8, SRCAP, SRI, SRM, SRP54, SRPRB, SRRM3, SRRT, SRSF1, SRSF2, SRSF3, SRSF4, SRSF9, SSB, SSBP1, SSH1, SSR1, SSX4, ST13, STING1, STIP1, STK26, STOML1, STOML2, STRAP, STUB1, SUGT1, SULT1A2, SUPT16H, SURF2, SV2B, SYF2, SYNCRIP, SYNE1, SYNE2, SYNGR2, SYNGR3, SYTL2, TAB1, TACO1, TAGLN2, TALDO1, TAOK3, TARS3, TBCB, TBCE, TBR1, TCFL5, TECR, TET2, TF, TFAM, TFG, THADA, THAP11, THAP5, THEM6, THRB, THYN1, TIGAR, TIMM50, TIPRL, TJP2, TK1, TKT, TLDC2, TLN1, TLN2, TMA16, TMA7, TMED10, TMED2, TMEM106C, TMEM109, TMEM131, TMEM33, TMEM62, TMPO, TMX1, TNFRSF19, TNFSF12, TNPO1, TOMM22, TOR1AIP1, TP53BP2, TPD52L2, TPI1, TPM3, TPT1, TPTE2, TRAPPC3, TRAPPC4, TRIP13, TRIR, TRNT1, TRPC4AP, TRRAP, TRUB1, TSKS, TSLIG3B, TSNAXIP1, TSPAN9, TTC17, TTC4, TTLL9, TTN, TTR, TUBA1B, TWF1, TXNDC5, TYK2, UBA1, UBAP2L, UBB, UBE2D3, UBE2K, UBE2L3, UBE2M, UBE2N, UBN2, UBR3, UBXN1, UCHL1, UCHL3, UCHL5, UFC1, UGGT1, UMPS, UPF1, UQCRC1, UQCRFS1, URB1, USP4, UTRN, VAPB, VASH2, VAT1, VBP1, VCL, VDAC1, VDAC2, VPS18, VPS25, VPS26A, VPS33A, VPS35L, VPS54, VTA1, VTN, VXN, WARS1, WDR35, WDR45, WWOX, XPO5, YBX1, YKT6, YWHAE, ZBTB1, ZC3H11B, ZC3H15, ZDHHC3, ZEB2, ZFAND4, ZMYM6, ZNF160, ZNF207, ZNF236, ZNF394, ZNF418, ZNF442, ZNF574, ZNF609, ZNF652, ZNF696, ZNF706, ZNF740, ZNF75D, ZNF816, ZNF879, ZNRF2, ZSCAN20, ZSWIM6, ZW10
